Paper: PMC8476926
Gene lists read by software from the paper's tables and supplementary files (Rummagene). Names were converted to human gene symbols, whatever the organism studied; row order is not kept.

Column: fonc-11-605810.nxml--Gene
Caption: risk score model. Based on the expression (Expr) and coefficient value of each gene (**Table 1**)  The detailed information of five glycolysis-related genes for the prediction modelHMMRKIF20AGPR87PGM2L1ANKZF1
Genes (5): KIF20A ANKZF1 PGM2L1 GPR87 HMMR
